Source: Rummagene, which extracts columns of genes from supplementary tables. Genes are given as human symbols even where the study used another organism, and not in the table's order.

Genes (7): EGFR GSTP1 IGF1R MAPK10 MAPK8 MIF SRC
Column: RA-010-D0RA07038F.nxml--Unnamed_0
Caption: both docking softwares, namely Sybyl-X and Autodock Vina. The docking scores are exhibited in **Table 3**  Docking scores of the hub targets with the main active ingredients of KDZIEGFRBinding energyMAPK10SRCMAPK8GSTP1IGF1RMIF

Paper: PMC9057262
